Paper: PMC10834790
Gene lists read by software from the paper's tables and supplementary files (Rummagene). Names were converted to human gene symbols, whatever the organism studied; row order is not kept.

Column: mmc1.docx-0-Antibody
Genes (8): ACSL4, EGLN1, EGLN2, EGLN3, FTH1, GPX4, HMOX1, SLC7A11
